Gene lists read by software from the paper's tables and supplementary files (Rummagene). Names were converted to human gene symbols, whatever the organism studied; row order is not kept.

Genes (26): PABPN1, METTL3, CPSF4, NUDT21, VIRMA, ADARB1, CPSF1, PCF11, CSTF1, RBM15B, CSTF2, METTL14, TRMT10C, ADAR, CLP1, TRMT6, CFI, CSTF3, WTAP, ZC3H13, TRMT61B, TRMT61A, ADARB2, RBM15, CPSF2, CPSF3
Column: pone.0279119.s002.xlsx-Sheet1-Unnamed_1; pone.0279119.s002.xlsx-Sheet2-Supplementary_table_S2_The_prognostic_values_of_26_RNA_Writer_in_patients_with_LGG
Caption: of 26 RNA modification “writer” genes were included in this study (S1 Table in **S2 File**)  (XLSX)  Click here for additional data file

Genes (439): NGB, TESPA1, HTR1A, GAS2L3, TPSAB1, IL2RA, FRMPD4, LIF, ANO9, CD8B, CD300LG, CCL8, H3C10, BUB1, CCL20, TLR8, LCTL, KIF14, FOXD3, ISL2, KCNS1, SKA1, HOXD4, DSG2, KCNG3, POSTN, PABPC1L2B, TCERG1L, SAA2, CDCA8, SOHLH1, LRRN4CL, NR5A2, MAP1LC3C, CAPN13, CA3, LOX, KCNH5, CCR2, HOXA2, BARX1, KCNV1, IDO1, GABRA1, RRM2, MCHR2, CLEC5A, CEP55, POLQ, GPR141, ARHGEF35, FXYD4, NCOR2, MS4A4E, OPALIN, ADM2, CIDEA, SYCE1, FRRS1, HPD, IGLL5, HOXA10, GBP5, ADAMDEC1, MFAP2, ASPM, RAB6C, GCOM1, SLC6A7, IL6, SRPX2, KIF4A, CSTA, VIP, HMGA2, CD8B2, NXF3, P4HA3, HOXD11, MEDAG, PLA2G2A, PITX1, CD48, CD5, GPR6, GNG13, HAND2, RXFP1, H2BC17, MMP7, ABCA13, HOXA13, CENPE, CD96, SSTR3, MYL4, MYOD1, ITK, NELL1, H2BC9, DLGAP2, SERTM1, BDKRB2, DLK1, GPX8, CTHRC1, FAM20A, STYK1, OTOG, SLC18A3, SPOCD1, PHLDA2, XCL2, GRIN2B, APOL4, MMP19, EIF4E1B, TAFA4, KLK5, UNC13C, RFPL2, SLC7A4, FCGR2B, SERPINE1, GPR65, KIF12, KLK7, HRH3, CD2, SOWAHB, COL14A1, NPFFR1, CLEC10A, PRLHR, GABRG1, HOXA4, CLIC6, C2orf66, KSR2, S100A3, ASB5, SLAMF9, FOXD2, ESM1, HOXD3, NEIL3, CNNM1, IBSP, SH2D4A, IGF2BP3, PTX3, NKX6-1, GABRB2, C11orf87, KCNK5, CD93, HOXD13, PRF1, CXCR3, INSRR, CHRNA2, CCN4, RYR2, EMX1, ORC1, CA7, CRH, CTXN3, HOXC10, MAL2, CP, NWD2, METTL21C, FAM180A, TMEM132D, H2AC17, SLAMF7, KMO, KNCN, PLEKHS1, PRAME, KCNS2, DGKK, CD70, CDCA2, TNFRSF11B, CHRNA9, F2RL2, HPSE2, SLC47A2, PLEK2, EXOC3L2, OTP, RAB42, MSMP, PDGFD, IL17B, SDR16C5, EN1, ANKRD18B, OR51E1, HTR2C, CD1E, H2AC13, ADGRE1, COL6A3, FCER1A, PYDC1, ERP27, HTR5A, CD3G, CMKLR2, GPR22, MMP9, VDR, HTR1E, H2BC11, FAM177B, PRKCG, CLCF1, GJB6, CXCL9, MPZL2, HGF, CASP5, SOCS3, CXCL10, SV2B, RETN, RNASE2, CD3D, SHOX2, SLAMF6, FOSL1, NEUROD2, ACTG2, DRD1, ASPN, CCL18, CST1, COL8A1, STC1, LOXL4, HOXD8, PABPC1L2A, TNNT2, CCR5, MMP11, KYNU, GZMA, E2F7, HOXD9, SP6, PTPN7, HOXA7, SERPINA5, OLFM3, UBD, EBF3, PRB2, NKX2-5, NEUROD6, CPA4, HOXA5, C1QL3, ABCC3, LCN15, SGO1, SPMIP5, IRX5, HTR2A, HOXD10, CKAP2L, E2F2, AKR1B10, HOXC9, NDC80, CELSR1, ERCC6L, HOXB3, ADAM12, LTF, SHISAL2B, MYBPH, HASPIN, KIF20A, TRH, TCAF2, TNFAIP6, COL15A1, POU4F1, DPEP1, UCN2, E2F8, ENPEP, TNFAIP8, ENTPD3, CD28, SH2D2A, GFI1, IL2RB, PPDPFL, CXCL6, ALPK2, CD1C, TMT1B, TNFSF14, OLFM4, CLSPN, ERLN, SIT1, FAM111B, CNGB1, DYNLT4, HOXB2, HOXA11, IL4I1, PTPN22, KCNB2, GPR82, ESCO2, TBR1, PLAU, TRHDE, COL3A1, GRIN3A, TAFA3, CFI, HOXA3, LHFPL5, SLN, FCGBP, TAFA1, SERPINB2, STAC, KLRB1, OSR2, NKX6-3, MELK, HOXC6, COL4A1, CRTAM, HOXA9, OCA2, KRT83, ITGA4, GPR26, EBF2, MPPED1, COXFA4L3, PRR33, TMEM150B, TTK, FPR2, CACNG3, OR2I1, CALHM5, TRPM8, GPRC5A, IGF2BP2, MXRA5, CISH, HTRA3, SLC10A6, GPR83, GDF15, NKX3-2, PI3, PDCD1, MYO1G, IQGAP3, HDC, GZMK, LUM, RASEF, EVC2, GALNTL5, UTS2, HIPK4, KIF18A, SPINK8, SMIM43, CENPA, HCN1, TEAD4, ULBP1, H4C9, FCGR2C, CD248, DNAJC5G, HS3ST3B1, TMEM61, THBD, TREM1, JCHAIN, CALHM1, PRRX2, HSPA6, FADS6, CXCR6, DRD5, DEPDC1, KLRC1, TPSB2, NUPR2, SLC34A2, KLHDC7B, ADAMTS15, COL1A1, RAB38, TMEM71, PDCD1LG2, SAA1, H2AC11, TENT5B, BRIP1, COL5A1, DLGAP5, BATF, GSDMA, LEFTY2, CA9, TP53TG5, INSM2, FPR3, OPRK1, CLEC12A, IL13RA2, FNDC1, CARTPT, IL1RN, KRT31, MC4R, CD3E, CPLX3, TDO2, SIRPG, GP9, HLA-DQA2
Column: pone.0279119.s002.xlsx-Sheet4-Supplementary_table_S4_Difference_genes_between_the_two_RNA_Writer_subtypes
Caption: of 26 RNA modification “writer” genes were included in this study (S1 Table in **S2 File**)  (XLSX)  Click here for additional data file

Genes (254): RASEF, CD3E, ESCO2, E2F7, DLGAP2, DLGAP5, NDC80, RAB42, SPINK8, INSM2, LIF, C2orf66, CLEC5A, STYK1, ISL2, NELL1, ABCC3, PHLDA2, TDO2, FPR3, H2AC17, HOXA9, GPR141, NKX6-1, COL4A1, AKR1B10, LOX, CD5, NEIL3, CD48, TEAD4, KLHDC7B, NCOR2, PDCD1LG2, PLA2G2A, ULBP1, SYCE1, F2RL2, H3C10, PTPN22, ENTPD3, POU4F1, COL14A1, NKX6-3, MMP7, LCTL, PRRX2, EXOC3L2, GFI1, GRIN3A, CD300LG, DEPDC1, GPX8, ORC1, CELSR1, CDCA8, ITGA4, IL13RA2, MYOD1, SGO1, POLQ, MMP9, HOXA13, HOXA2, POSTN, KIF14, TNFSF14, CCR5, S100A3, APOL4, HAND2, LRRN4CL, GZMK, FCGR2C, HOXA3, E2F2, ADAM12, CXCR6, SHOX2, ADAMTS15, MYBPH, DPEP1, RRM2, OTOG, IGF2BP3, FOXD3, RNASE2, TMEM61, ITK, SH2D4A, CACNG3, H2AC11, HOXD13, CD96, DGKK, HOXC10, MAP1LC3C, CASP5, COL15A1, FRRS1, KMO, MPZL2, HOXC6, CXCR3, TNFAIP6, OSR2, EBF2, GABRG1, LEFTY2, ASB5, CISH, CP, NR5A2, KIF18A, ASPM, COL5A1, CTHRC1, HOXC9, SLAMF6, CLSPN, MMP11, IGF2BP2, TNFAIP8, HOXD11, LTF, COL3A1, KYNU, ABCA13, CXCL10, HOXB2, SIT1, PLEKHS1, HOXA5, HOXA11, BATF, KIF20A, IQGAP3, HOXA7, GAS2L3, SERPINA5, HOXD10, CA3, GZMA, IRX5, CHRNA9, CENPA, H2BC9, PTX3, FAM20A, CCN4, TENT5B, MS4A4E, FCGBP, ADGRE1, KIF4A, HTR1A, HASPIN, EBF3, HPD, TTK, E2F8, MXRA5, NKX3-2, GPR65, MFAP2, LOXL4, TRPM8, GBP5, CD2, EVC2, UBD, HOXA4, HOXD9, PTPN7, PLEK2, CNNM1, CKAP2L, OR2I1, PLAU, SPOCD1, SOCS3, HGF, H2BC11, CD8B2, ENPEP, HOXD3, BUB1, HOXD8, EN1, PDGFD, GPRC5A, FOXD2, HSPA6, ESM1, CLCF1, SERPINE1, HPSE2, HOXA10, CD8B, ERP27, TNFRSF11B, HRH3, DYNLT4, IL2RA, TAFA1, CFI, CSTA, HTR2A, SHISAL2B, SKA1, HOXD4, CENPE, BDKRB2, CEP55, IDO1, VDR, BRIP1, SLC34A2, IL4I1, LUM, SLC47A2, TMT1B, H4C9, PRLHR, FAM111B, SRPX2, FOSL1, OLFM4, H2AC13, GDF15, STC1, OTP, COL8A1, TCAF2, TREM1, NKX2-5, CDCA2, HTRA3, COL1A1, COL6A3, ADAMDEC1, CPLX3, TAFA3, EIF4E1B, ASPN, GPR82, KSR2, CD248, ERCC6L, TMEM71, CXCL9, MELK, RAB38, CD93
Column: pone.0279119.s002.xlsx-Sheet6-Supplementary_table_S6_Univariate_Cox_regression_and_K-M_survival_were_used_to_analyze_the_prognosis_of_616_DEGs
Caption: of 26 RNA modification “writer” genes were included in this study (S1 Table in **S2 File**)  (XLSX)  Click here for additional data file

Paper: PMC9844866
